Gene lists read by software from the paper's tables and supplementary files (Rummagene). Names were converted to human gene symbols, whatever the organism studied; row order is not kept.

Genes (9): ATOH1, CCL2, CXCL8, GFI1, ICAM1, NEUROG3, RHOA, SNAI2, ZEB2
Column: 41388_2025_3589_MOESM3_ESM.docx-0-Unnamed_0

Paper: PMC12583129
